Source: Rummagene, which extracts columns of genes from supplementary tables. Genes are given as human symbols even where the study used another organism, and not in the table's order.

Genes (21): TLR3, MRC1, SELL, TLR7, TLR8, CD209, ODAD3, CD83, CCL2, MERTK, CCL22, TLR6, CD1C, CD48, TLR4, CD14, NCOR2, CD226, CD1B, CD163, CD1A
Column: rsfs.2020.0061.nxml-Table_1-gene
Caption: CEBPB, respectively that have been reported in the literature to affect the differentiation process. **Table 2**  Perturbations tested in the model of monocyte to moDC differentiationIRF4STAT6PU1IRF8MAFBNCOR2AHRJAK3CEBPB

Genes (8): JAK3, MAFB, IRF8, NCOR2, CEBPB, IRF4, STAT6, AHR
Column: rsfs.2020.0061.nxml-Table_2-protein

Paper: PMC8193469
